Paper: PMC8236117 (part 3 of 5)
Gene lists read by software from the paper's tables and supplementary files (Rummagene). Names were converted to human gene symbols, whatever the organism studied; row order is not kept.

Column: CTM2-11-e462-s006.xlsx-Epithelial_biomarkers-Unnamed_7
Caption: to the expression levels of canonical biomarkers (Figures 2A, 2B, 2C, S2A and Table **S3**)  Supporting Information  Click here for additional data file
Genes (2195): ALDH3A2, S100A9, SNRPG, TUBA1A, ARPC2, CEP170B, LIPH, USP39, CRYZ, RBM17, EIF3K, RAB6A, CSTF3, LCN2, UTRN, SLC3A2, SGCE, APLP2, PCLO, TNFSF10, MYO1E, CS, RTRAF, AMD1, C12orf75, CBFA2T2, VMP1, AKR1C1, COPB2, KYNU, SERF2, MUC3A, ZFYVE21, DHRS3, IFITM2, PAXBP1, SERPINA1, MTCH1, ITSN1, MGST1, PAX6, TNS1, TRMT6, YBX3, ATP1B3, UPK1B, MEPCE, ANXA1, NHERF1, PTHLH, MINK1, SGCB, TMPRSS4, CLDN2, CLIC4, PRPF40A, MRAP2, XRCC5, SFPQ, NEDD4L, FBXO45, RRBP1, IFNGR1, NUP50, CHEK1, WTAP, B2M, ZNF451, RPL10A, RPL13A, ELF1, CEBPG, CP, BAIAP2L1, PRSS8, BEX1, YWHAB, PLIN3, ACAA1, SSRP1, SVBP, FUS, CENPU, RPS16, TNFRSF1A, AZGP1, LAMA3, SF3A2, GUK1, UGDH, ELAVL3, TMEM54, LASP1, IGSF9, RPS8, GOLM1, KRT5, ALDOA, NRARP, CLSPN, CHMP1A, RPS3, SNRNP200, PRKAA1, HNRNPA1, UBXN2A, PTGR1, PPP1R15A, RUSC1, CTSB, PTP4A1, CSE1L, CKAP2, LIG1, NCAPG, SOCS4, KLF5, H3-3B, AP1G2, EZR, CPM, PEG10, NBL1, TNFRSF10D, MATR3, CHCHD3, SUN1, CIB1, SPATS2L, NEU1, P4HB, NFYA, SMAD3, TM9SF3, CBX4, HOOK3, ZNF302, HOXB5, PGK1, ABCC5, ABCC3, PDK4, IRF6, KRT8, PPL, SEC61B, ING3, CSTA, LGALS3BP, CFAP36, ZBTB7A, WSB1, CLDN1, SUCO, ARPC5, PFN1, ADGRL1, SDC1, SLC44A4, EPHX1, FKBP2, TCF19, PRR15L, MMP2, RBM3, CXCL3, MSH6, CAPN1, PARP1, BLVRB, RUFY2, RPS14, CELF1, AKR7A3, HNRNPL, BCLAF1, CDKAL1, MAL2, KIF2A, LRP10, KRT7, DCX, RPL10, CDC6, TMED10, DAZAP2, LRP1, SLC6A8, UBE2S, UBAP2, RAN, TMEM45A, SSU72, TACSTD2, MPST, TXN, LMO7, PCMT1, CUTA, PER1, GSN, VPS37B, SRSF1, SAT1, RANBP1, RFC2, SOX7, TOMM22, NHSL3, PNP, S100P, RPS23, CHD3, RPS11, ARMCX1, EXOC5, DCAF12, THBS1, DYNC1LI1, SCP2, DNM2, GRIN2D, PLAT, FOSB, DUT, RERE, VASP, RNF19B, ACOX1, CPE, ARLN, TBPL1, SGK1, EML4, UTP11, HACD2, PLAAT4, GPRC5C, CACNA1A, PCP4, HHEX, PTPRF, PPM1G, COXFA4L3, AKR1B10, PLA2G12A, SLK, GNAI2, DNAJA4, KMT2E, PON2, CDC50B, SLC1A4, LGR4, RAP1GDS1, ACTR2, TKT, MPHOSPH10, TMT1A, IGFBP4, DBN1, CHGA, SSBP1, ADD3, TSPAN7, LSM4, L1CAM, UQCRH, FAM133B, TIAM1, DONSON, FXYD6, OCIAD2, DDIT4, TIMP3, MYO6, RGS16, ITGAV, RNF128, LRPPRC, LAD1, MVP, TES, SON, MACO1, ZG16B, FOSL2, PITHD1, ANXA11, MYL12B, MESD, TFCP2L1, BTG2, SPC25, TUBB2A, SDC4, TSPAN1, PRR13, SERPINE1, CD9, DNAJC15, CEP15, CTTN, SSH1, LAMP2, NUP58, TFF1, CKS1B, PADI3, PPP1R13L, NFIA, HES6, CD55, NEUROD1, TOLLIP, NCOA7, YRDC, SLBP, TCEA3, CEBPZ, HINT3, SKI, NEURL1B, TSKU, SREBF1, SERPINE2, KLF7, HM13, SSR4, SELENBP1, RPS26, COTL1, KIT, MAFB, DHPS, ULK1, ARL1, MYH14, BCL6, NQO1, WFDC2, PLEC, SYT8, SLC37A4, NEB, CDC37, HTATSF1, DAAM1, SLC16A1, SPSB1, KMT5C, RPL22, POLR3K, IFNAR1, ZIC2, RCN1, MMP1, TMEM214, DPY30, H3-3A, G6PD, TMEM63B, SLC39A1, ITGB6, MEX3D, PI3, PARK7, PHIP, KIF5C, AP3D1, ILF2, SQSTM1, STAT6, SMAD5, SLC50A1, STAT3, LGALS8, CELSR1, RPS5, PSIP1, RAB3IP, CDKN2D, UCP2, OSMR, ZC3H12A, LSM14A, SSX2IP, ARPC1B, WLS, COL1A2, PRDX1, ATP8A1, MRPL51, RPL18, TFPI, MAP1B, LBH, DBF4, CDKN2C, MTPN, ELOB, FAM161A, ANKRD65, CLDN4, STARD3NL, ATP6V1G1, TOB1, GAP43, RPS4X, NUDT5, TGFBI, ANXA3, TMEM208, MARCHF5, DLX5, ARF6, SRP9, CBX3, CDK2, HEXIM1, YAP1, RPS13, ITGB3BP, GCLC, ARRDC2, SLC29A1, TTLL12, SMIM24, DRG1, CALM1, EIF2AK2, RPL9, NHLH1, GOLGA3, PTBP2, DYRK1A, MYRF, CGN, EPB41, VPS28, KDM1A, PARP14, TNIP1, CHP1, FBL, SPINT1, SCGB2A1, KHDRBS1, WAC, TM7SF3, TUBA4A, CCDC34, AKT1, NSD2, NPPA, PYGB, NPDC1, SACK1H, TNFRSF10B, TRAM1, POGZ, GPRC5A, SPP1, CKAP5, KIFC1, UBA1, RPS3A, MAF, CELF3, NDRG1, PDLIM7, EFNB2, ERF, TTL, KLF6, H4C3, IRS2, CA12, EDN1, ELAPOR2, ZFP91, ZNF33A, XRN2, SLC7A11, COX7A2L, CTSC, CCT2, HSP90AB1, CASC3, TFF2, IPO7, SLC25A5, SLC5A1, MIF, ERRFI1, LDHB, KLF10, IFITM3, SMC3, APMAP, SH3BGRL3, NAP1L1, CENPF, MRPS33, CCSER2, NFKBIA, MCL1, RMND5A, LSM3, TRIOBP, LAMTOR4, COL6A1, RACK1, LPIN2, RPS27L, KMT2C, RAE1, SCAMP2, EXOSC9, AHNAK, ZFP36L1, ITGB8, TGIF1, SLC22A23, SRP14, CERKL, SGMS2, SMPDL3A, COX5B, IMPA2, MANF, ORMDL2, HIF1A, HNRNPH1, DNMT3A, IL13RA1, AGRN, PLD1, CA2, HMGA1, SH3GLB1, CFH, CASP8AP2, HSP90AA1, TNPO2, RSRC1, ITPR3, CERK, CKS2, ADH5, LBR, MAPK8, EXT1, RPL11, FXYD3, FTH1, LY6E, OLFM4, OVOL1, ZBTB7B, HPGD, EIF4EBP2, RPL6, CTSS, CLU, TMSB4X, NRXN1, ABRACL, SLC16A3, CEACAM6, ADD2, GMNN, PNRC2, AIDA, KIDINS220, MICALL2, SP100, LIMS1, PHC1, FDFT1, TUBB2B, NSD3, SMARCA5, SEPTIN3, RPLP1, NR1D2, ACP1, MYO1B, CACNA2D1, NDUFB2, DNTTIP2, H2AZ2, GAK, ADH1C, ZNF644, ACTL6A, DUOX2, RBM5, TMBIM6, TRNP1, HSPB1, HSPG2, CTSE, PPP4C, KIF13B, CPSF6, ANPEP, ADAMTS1, PPDPF, ATXN7L3B, CD151, TSPAN6, EIF1AX, USP16, NAV1, CCNI, RAI14, ARRB2, CDCA8, CENPW, TRIM29, NOP10, CLSTN2, ITGB1BP1, DECR1, GCNT3, TPR, GM2A, SDC2, SCPEP1, PFDN2, EIF4A2, GPC1, EFHD2, PPP4R1, ASCL1, TRAF4, CDC42EP4, CAV1, REEP1, SCHIP1, RPL18A, PTK6, RASSF7, VGF, MRPL9, TMEM183A, ACTN4, S100A2, NFATC4, LDHA, DEK, ABHD2, AUTS2, SURF4, TRIM33, CAPN2, UBE2H, EHF, RPS27A, QSOX1, EEF1B2, MBNL1, CLINT1, CORO2A, UCHL1, CEMIP2, SLC2A1, TIMP1, RNH1, ITM2B, EYA2, MELK, SMDT1, TNFAIP3, FAIM, BRD2, CDC42EP1, DDR1, KIF3A, SLPI, AMOTL2, RND3, GOLGA7, TSPO, VAPA, SOX4, SUMO3, PNPLA8, NT5C, LGALS3, NCOR2, PSMD7, MACF1, CSRNP1, YY1, CBX1, CD44, EBF1, TTC3, HNRNPDL, MSMO1, RASD1, HSF2, CD109, TSPYL4, YWHAQ, ACAT1, RBPJ, NARS1, EPS8, PBRM1, MCM2, CABYR, RTCA, LTN1, SINHCAF, GJB2, TPM3, BNIP3, CYB5R1, MRFAP1, DTX3, ATF5, SELENOS, BTG1, HNMT, RAB25, SAE1, PTPN14, MRPL37, EDF1, COMT, RFC4, RIF1, C2orf69, FOXJ3, RPS12, ETNK1, PPFIA1, ARSD, TXNDC16, PIK3R1, TMED5, PNKD, FAM111B, N4BP2L2, CHMP4B, ALDH3A1, FBLN1, MAD2L2, BCL9L, NHSL2, CANX, TNFRSF21, MGAT1, MLF1, RPL8, ATP6AP1, RBMS1, TCP1, TRMT5, NDUFA1, POLR2A, MAD2L1, ATG4B, TIMELESS, TRIB3, TBC1D24, HDAC2, DHX15, JARID2, FAM3D, UBA52, PIK3R3, CCT4, RBM12, TMED4, FAM3C, CDC7, SUCLG2, E2F7, SLC25A3, CTSH, LPP, WDR45B, HSP90B1, PMAIP1, ATP6V0D1, CLCF1, YPEL3, ACTN1, IRF3, PREP, TARDBP, DHFR, SREBF2, TRIP10, PPP1CA, ATF3, GALNT3, ERH, ZNF385A, C6orf141, PPP1CC, GOLGA2, YIPF2, CSNK1D, NFIB, PFKFB3, PTPN12, HNRNPA3, CAST, S100A16, MYO5C, SRRT, SNRPC, CAPG, CWC27, TAOK3, PHF13, NEDD9, SLC25A33, RAB11FIP1, AKAP1, ARL3, HNRNPAB, GNAI3, TNS4, C6orf62, GPI, EEIG1, CCNF, USP1, TGM2, CCNL1, VILL, EIF1B, MT2A, LANCL2, ALDH3B1, CNDP2, BAIAP2L2, DSC2, EGFR, NBPF1, SEMA3C, GJB1, ENAH, FYTTD1, AKR7A2, VDAC2, TMPO, COPG1, STK17B, RIMS3, PDXDC1, TMEM45B, MCUB, PLOD1, NECTIN2, SUMO2, TCF4, NSL1, DGKA, TLCD3A, EIF5A, ACADVL, IER3, JUP, PHF14, TMEM97, ITSN2, ATP6V0E1, EXOSC10, FAM204A, DST, UGT2B15, MUC13, BTG3, SKA2, DTL, KCNK1, AREG, TFG, RPS24, MORF4L1, DDX3X, SLC7A8, RBPMS, GNG5, PXN, PTTG1, LPXN, SERPINB5, RAB11FIP2, SARAF, ID1, ABCG1, JAKMIP2, TPX2, TIPRL, IQGAP1, ARL6IP1, ETS2, MYO1D, SCNN1A, HTATIP2, RPL22L1, MTMR6, HSPA1B, CHD2, DDX50, DSTN, PLS3, LYZ, DHX29, ONECUT2, CCND1, PRSS22, NPTN, DYNLL2, MACROH2A1, ALB, DHX9, YWHAH, SLC30A1, CSRP1, GPX4, LGALS9, DPYSL3, CYP4F3, CDC42, TRA2B, GNA13, CAV2, MT1F, NDUFAF4, SERPINH1, MCUR1, SNN, KIFAP3, TCEA1, GFPT1, PCSK7, PATJ, CD47, DAPL1, RHEX, TPRKB, CASZ1, ALDH1L1, PIM3, NPPC, CDC5L, ADNP, RGS12, PACSIN2, ESD, ASF1B, RWDD1, NCAPG2, PRKCD, COX4I1, RPL5, UPF3B, PTEN, GJA1, PLPP2, KDELR1, MCM6, SUMO1, KLF3, RBM6, PKM, GOLIM4, BAG1, MYH9, MTDH, PABPC1, LMNB1, COPS6, CEBPB, PAX4, CSPP1, MAFF, C1R, NR4A2, FAM120A, GSR, SLC3A1, CD164, CDC25A, CTNNBIP1, SH3RF2, RXRA, MCM3, ELN, DAP, CASP2, MIS18A, LRATD1, CADM1, TRIB1, SIRT7, ARL6IP6, SULT1E1, CDK1, ATP5PO, CAPNS1, ARHGEF12, MEST, UBE2T, LAPTM4B, CHTOP, DEFB1, RPL35, NIPSNAP2, TALDO1, SLC75A1, NUDT21, NUCB2, ACADM, TRIR, TCN1, EGLN3, XPO1, PDXK, MTUS1, LTBP3, PGD, STMN2, IRF2BPL, EEF2, HEBP2, IGF2, MYL6, TIPARP, SERPINB1, ZNF428, MIMS2, AP1S2, DSG3, PKP3, HOOK2, PTBP1, PVALB, RDX, MGLL, KPNA2, EPB41L2, BEX2, ZNF92, DPYSL2, DNAJB4, SET, LAMB3, PRKX, ISG15, CSTB, CCDC88A, CDKN2A, IRF2BP2, GGA1, GART, MTHFD2, GMDS, WASF1, PTGES3, HMGN3, SF3A1, MEAF6, BLCAP, TBCA, RPL32, ZRANB1, TNPO1, RRM1, ITGA6, ZIC5, NPNT, KIF5B, RBM47, RAB2B, ZNHIT1, TMBIM1, DNAJB9, AHR, CDKN1A, LTBR, QPCT, SOD1, TPI1, CLSTN1, PHGDH, RETSAT, MYDGF, PPIH, CHMP4C, ARPC3, PLK2, CHORDC1, SHC1, CCT5, GRB10, ZNF22, JAG1, AKR1C2, ASNS, ATP1A1, CEP57, GADD45A, PIGR, MID1, RSRP1, RNASET2, CMTM6, ID2, RPL28, HMGB1, CABP7, ATP2A2, ZWINT, APOL2, CEP170, ARG2, BUB3, IL4R, STXBP6, SF3B6, MOAP1, H2AJ, UBE2R2, KRT17, SERBP1, POLR1D, IDH1, AKR1B1, RPAIN, SPINK5, KRT16, CXXC5, AKT3, CRABP2, SERTAD1, KIAA0930, SSR2, CHKA, SDCBP2, ATP5MK, CDK6, ANXA2, GPX1, GSE1, ZC2HC1A, TRAK1, SOCS7, PRCC, COXFA4L2, RBP1, CALB2, NUF2, TUBA1C, NME4, EIF4H, PDIA4, TMEM163, ANP32E, TNPO3, ANAPC11, CAMLG, GALNT7, TM4SF4, PSMG1, MTA1, PPIF, SRP19, ODF2L, MGST3, FAM13A, IGFBP7, SACK1A, MAGOH, MOB1A, LRRN3, KDM6B, CFAP298, CTNND1, B3GNT2, ITGB4, NDUFS5, AP5M1, SLC25A6, CSDE1, REG1A, CPSF4, MDH1, SHTN1, FNDC3B, TSC22D3, TNFAIP2, RAB7A, TUBB, ZBTB18, LIMA1, RPL21, ATP6V1E1, SMARCE1, BAZ1B, MISP, ARL4D, MAN1A2, WBP2, CAPZB, CROT, PDZK1IP1, MZT1, RASSF6, RAP2A, UXS1, TMEM256, ENTREP3, ATXN10, DIAPH1, TULP4, TRIP6, RNF187, CD24, TM4SF1, FXR1, DEDD2, COMMD6, NOA1, CXCL8, SCGB3A1, MAPRE1, MKI67, ACLY, PRSS23, RHOC, IPO5, FXYD5, SUB1, CHGB, ABI2, LAMC2, PTN, EPS8L2, STEAP3, PHLDA2, GFUS, HSPA8, ALDH2, AHNAK2, EFNA1, COPS3, TCF25, DHCR24, TMEM205, TMC4, ARHGEF2, LPCAT4, NUPR1, PTMS, UQCRQ, INAVA, RBM22, FAM20B, GREM1, TOMM7, HSPH1, MGST2, POLR2L, HMGB3, MRPL33, PTGFRN, EIF6, QSER1, AK4, MCMBP, LITAF, TMSB15A, FRMD4B, CLDN7, C12orf57, COL1A1, PTPRK, FAR1, ID4, ERN1, PTMA, CPD, ERBB3, ATP2B1, GPD2, AKIRIN1, ZBED11, RHOBTB3, RRM2, CAMTA1, ST13, CAPN8, EPRS1, RPS15A, TECR, ITM2C, TRA2A, SRSF8, FRMD8, PLD3, CD74, UBA2, ZBTB21, YBX1, PBX3, BIRC3, UQCRFS1, NDFIP2, TMSB10, SPTAN1, JPT1, NAV2, SRGAP3, ANKRD37, EIF4G1, CTSD, SF3B4, RPS18, KIF1C, IST1, POU3F2, AP2M1, PLAUR, FHL2, LMAN1, AJUBA, BSG, CXCL2, SPTBN1, RAD51AP1, HLTF, LPCAT3, SOD2, ADCY1, ACTL6B, UBXN4, HMGB2, WDR91, IER2, JUNB, JUN, UBE2C, ZC3H12C, CCDC112, IRF1, GALNT1, TBCB, KDM5C, ERO1A, RHOV, TPM4, ARPC1A, TBCC, MTSS1, TMEM219, COCH, ZDHHC7, BRK1, FBXO32, PSAP, MLPH, VSIG2, EZH2, RPS7, XBP1, ZNF703, ITIH2, ELF2, S100A11, SMG7, FOXC1, PDLIM5, NMNAT2, SS18L2, CITED4, HK2, SPINK1, ITPKC, REV3L, COL3A1, GSTP1, MDM2, MAPK6, HNRNPA2B1, TRMT112, TXNDC17, TOPBP1, C11orf58, SRSF7, GSTK1, LRP5, PRDX5, LNPK, CYB5R3, FSCN1, CMPK1, HGS, HMGN1, IPO9, SCGB1D1, GUSB, HNRNPC, SHROOM3, SERPINA3, SRSF2, BOD1, CRACR2B, EPAS1, SLC39A7, RPA1, TFAP2C, PCDH7, GTF2A1, SCAF4, CCNE2, LMO2, XPOT, MAP7D2, RYBP, CDCA7L, SNRPB2, ELAVL4, SKAP2, LGALS4, IFI27, BRWD1, HES1, ST14, CRP, LHX2, GDI1, CXCL1, NFE2L1, CYP4F11, LFNG, TP73, UQCRC1, RHOB, PLXNB1, RAB1B, NOP53, SMARCA4, PIM1, ALDOB, GOLGA4, RANBP9, WBP11, CCDC107, CEACAM1, ARID1A, WSB2, SF3A3, STC1, NDUFC1, COL7A1, DLL1, STK24, PLOD2, NFE2L2, ATF4, HPRT1, TMEM87A, PNRC1, CNOT12, GALE, CHCHD2, NPTX2, IGFBP3, PPIB, CST3, SOCS3, SNRPF, GCC2, DUOX1, REEP4, ING1, HP1BP3, STMN1, ZNF714, APLP1, ERCC5, SQOR, SNRNP25, BTF3L4, HSPB8, HAT1, ALDH1A1, SCG3, MIS18BP1, TOP2A, ZFP36L2, PALLD, NPTXR, GET1, EPS8L1, SDF4, A4GALT, FAF1, KIF13A, TCIM, BAIAP2, TNFRSF12A, ATP5PB, CCT8, LRRFIP1, MYO1C, STOM, SERINC2, BAZ1A, SPATA20, SLC1A5, CNOT7, SERTAD4, ARAF, BMP2, CAPN5, MUC5B, RPS27, SFTA2, DUSP1, PSPC1, CYP26B1, ARL6IP5, ACBD6, EIF5, KRT18, MBD2, VBP1, HDGF, MEX3A, LYPD3, ASPH, PDIA3, CBR1, CYP3A5, TMEM14A, CNOT6, FABP5, CES2, LPAR6, FTL, UBE2N, COL4A5, RPA2, INSIG1, SCAF11, ACKR3, RBBP4, HDLBP, MYC, TMEM63A, ZNF532, MYT1L, PSMB2, EPHA2, TYMS, MUC1, GPSM2, EIF3B, MRPS6, MKRN1, NR2F2, ARPC4, SLC25A36, DCK, RIMS2, ENO1, RNF41, HNRNPF, MSN, SYTL1, OAZ1, TMEM37, ZNF326, IMMP1L, SLC6A6, FOXQ1, ZFP36, SLC40A1, ENO2, CD81, FOXP1, DUSP2, RNF11, STRAP, KIF1A, CDH3, SUCLG1, GOLGA8A, PPP2R5E, DSP, GLO1, CAPRIN1, ELF3, EIF5AL1, BTF3, IL32, APRT, MKNK2, MCM4, RRAGD, PDCD5, DEGS1, MARCKSL1, SRRM1, HBEGF, LRRC8B, RAPGEFL1, DGKH, LMAN2, CHMP1B, NADK, KLHL21, SPARC, SLC20A1, JUND, RTN1, BHLHE40, MARCKS, DNAJB1, CYSTM1, URI1, SNRPE, TCF7L2, PCSK1, BCAS1, CPSF3, SHROOM1, CLIC1, CCSAP, RBBP8, RIPPLY3, NONO, R3HDM4, PRPH, NPM1, TSPAN8, PMEPA1, TFAM, TCAF1, MAP7, CCNB1IP1, GRPEL2, SHFL, COX7A2, SLC38A1, CANT1, PRDX6, VEZF1, TIMM17A, UGCG, GRN, SLC35A3, DUSP6, LSR, GADD45B, NIBAN1, GRK2, KRT6A, SSBP3, PIEZO1, SLC12A2, NAB2, PPP1R18, MAOA, DESI2, RNF149, AQP3, VPS26C, CCNL2, GATAD2B, CACYBP, TRAF3, MGAT4B, ATL1, SEL1L3, SDCBP, DDAH2, PKMYT1, DNMT1, EPHB2, CDKN1C, DNAJC10, SEPTIN7, SEPTIN9, SNAI2, RPL37A, ADAM9, GPRC5B, NUDT15, USH1C, MGP, CD63, SFN, JAG2, ITGA3, TEAD1, S100A6, PTP4A2, TXNRD1, ITPRIPL2, ABLIM1, SPOCK1, CES1, LANCL1, LPGAT1, DNAJC3, ASPM, HELLS, PPP3R1, RO60, MECOM, PLLP, EFNB1, NUCLEOLIN, CLGN, OLA1, RPSA, DKC1, CDC42BPB, IL33, NT5DC2, VEGFA, RRAS, ID3, FOXP4, HNRNPM, SCCPDH, FRMD6, GLG1, LY6D, PRC1, IER5, FBXO5, CHMP5, FAT1, BRI3, ENSA, GGCT, GPX3, RALBP1, ZC3H6, SERPING1, EIF3A, ROBO1, SMARCC1, ATP1A3, KLK11, TSPAN3, NUCB1, NSA2, ANP32B, RPL26, CLMB, UQCR10, ADGRG1, TTC19, GRINA, SFSWAP, SYNGR2, CTDSP1, HSD17B2, TST, SSH3, SEC61G, ZMYM5, ADAM28, IFI16, FUT3, CIDEB, RIOK3, TMEM176B, YPEL5, TTLL7, ATP5MG, ANKRD12, UBE2D2, CNN2, NIN, SLC44A2, FUBP1, MCM7, CD59, HNRNPR, KIF11, ST3GAL5, KPNB1, RNF130, NAP1L4, VASH2, KRT19, FAM110C, CAVIN1, ANXA10, VNN1, SLC1A1, MTF2, UBE2I, FAM110A, TRIM47, FNBP1L, RPL36, EIF2AK1, ITGB5, SSBP2, VPS13C, PCNA, SNX3, BCL11A, FA2H, TSPAN13, IFI6, SHISA5, RAP2B, TP63, RPS25, PRPF38B, ILF3, NEUROD4, FGFR3, CYB5A, LAMB1, SYT4, ABHD11, FAT2, UBALD2, SUZ12, CAPN12, PRRG4, KRT10, KBTBD2, PLXNB2, SEMA4B, FNDC5, AKR1C3, ERBB2, GPNMB, PERP, RPL35A, MMP7, TAGLN2, EBF3, NOP56, FEN1, CDH1, S100A14, DLL3, NFKBIZ, NAMPT, ANAPC16, GNAS, PLEKHA5, GDI2, ATP5MC2, MPRIP, PSCA, LENG8, P4HA1, RFC1, ERGIC1, ATP5IF1, PPIA, CKAP4, GNAI1, BZW2, IER5L, WASF2, KLF11, UBR7, CRIP2, TC2N, RPS9, ELAVL1, LDLR, RBBP5, DDX5, SEC63, ISYNA1, BRD8, RAB38, RPL13, CALM3, LMNA, ZNF574, HEXB, ADM, LAMA5, MDK, C6orf132, NHLH2, RBM8A, SLC7A5, CLCA2, NUSAP1, PIGP, SMC4, MAST4, CYCS, FKBP3, CDK19, RHEB, RGMB, ADAM10, ATP1B1, NDUFAB1, SERPINB6, PGM2, DUSP4, SLC25A37, NDUFB11, ARF4, PPP1R14B, HMGN2, GKAP1, HNRNPD, CDV3, DDX46, HNRNPUL1, NIBAN2, HOXB7, KLF4, GC, SEC62, TINAGL1, CLDN10, DUSP5, LSM5, TFF3, RPL29, SYNCRIP, YWHAE, CALM2, U2AF2, CNIH2, DHTKD1, SUPT16H, RPS21, STX16, BLMH, RNF182, AKAP13, AGR2, SRRM2, UFD1, MAFG, MIDN, SNRPD2, TM9SF2, SEPHS2, RPSA2, UACA, NREP, RPL27, NUCKS1, PROM2, RDH10, MT1X, MLLT11, ZNF706, TRIM24, LUC7L2, SMC6, PNPLA2, BACE2, CEBPD, SYBU, NCAM1, LAMP1, APOL1, GNB2, GDF15, C1S, ANKRD11, ARHGDIA, TMED3, MALL, ICA1, BCL2L1, DYNLL1, MYL12A, GPAT4, ITPRID2, SEMA3F, NKX2-2, ZCCHC17, MAPK3, FYN, PFDN5, TIA1, B4GALT1, TLNRD1, SMIM22, DDX1, KRT15, SRSF3, BEX3, EGR1, PLPP5, ARHGAP23, NRIP1, TMC5, RBMX, RPL34, SNW1, HDAC7, ASAH1, RALA, PDLIM1, ACYP1, TSPAN5, ABCC1, TENT5A, CNBP, GNG12, XRCC1, RPL39, BKGD, NOLC1, BCAP31, GMPS, FLNA, TPT1, GNL2, TFDP1, RPS15, SH3BGRL2, SRSF10, AHI1, UBB, GSTA1, CD2AP, TOP2B, HNRNPH3, LSM2, CXCL16, PLS1, MSH2, RBBP7, DACH1, RPS28, RCC2, GPX2, CNTNAP2, COXFA4, NOTCH3, RTN3, CYFIP1, UQCRHL, PLEKHB2, CDKN1B, DUSP23, HIP1, H2AZ1, RTKN2, EMP1, DNAJC9, CBX5, HNRNPU, ALYREF, INSM1, LLGL2, INA, TXNIP, FOSL1, YTHDF2, TPM1, KIF1B, CCT6A, ACAT2, BAZ2B, HNRNPA1L3, FLNB, PPP1R1B, GNB1, AADAC, NASP, FCGBP, BAG3, SRC, MMP14, TMEM259, DUSP14, UBC, RNPS1, CIRBP, ANXA4, CXCL17, CCL20, TAX1BP3, DPYSL5, F3, HNRNPA0, HBP1, H2AX, FAM174C, ATP5PF, SLC38A2, ARGLU1, KAT7, HINT1, TMX4, KLK10, CRMP1, PCNT, STING1, CFLAR, ZNF664, ECHS1, TPP1, RPS2, POP7, DNAJB6, GNG8, PGRMC2, CCN1, IL18, GNG4, CYP4B1, NELFE, NECTIN1, AGAP1, GLUL, TAPBP, SMNDC1, NCOR1, CD46, SH3YL1, SYT11, DSG2, VDAC1, TMEM18, RNF168, GOLGB1, ENOSF1, LZIC, MAP2, TUBA1B, PLSCR1, SLTM, CAPS, RNF213, CD82, UNCX, ZYX, DUOXA2, SMC1A, ZKSCAN1, BCL7A, PXDC1, KRTCAP3, GCLM, S100A10, VAMP8, TJP2, POU2AF1, PLAAT3, CENPV, RAD21, NDUFS4, EEF1A1, BCAS2, SAP30, MPZL2, YWHAG, CREB3L1, NPC2, SELENOP, TMED9, HRAS, TMEM176A, AKR1C4, NANS, HMGCS1, NSG1, GABRP, EPB41L1, PPFIBP1, PCBP2, EMX2, SAMD1, MAP1LC3B, UNG, GNG2, LTAP1, CKB

Column: CTM2-11-e462-s010.xlsx-B_biomarkers-Table_S5_The_differentially_expressed_genes_between_the_3_B_cell_subclusters
Caption: IGHA2 etc., and granzyme B‐secreting B cells (GrB+ B) (Figures 4I, 4J, and Table **S5**)  Supporting Information  Click here for additional data file
Genes (996): DHTKD1, TOMM7, COX6A1, PCF11, KLF10, FBXW7, JAK1, SRPRA, CD46, RPS5, LHFPL2, ATP5IF1, CALM1, HNRNPAB, UBE2G2, TMT1A, GSPT1, BCLAF1, KLF2, LDLRAD4, RPL39, CHD1, CBFA2T3, SAT1, RPL37, SELENOK, IRS2, RPL23A, ZNF331, IL10RA, OSTC, XBP1, RPS29, LITAF, IER2, PRELID1, SIRPB1, DUSP1, SMPD3, TMEM258, CYB561A3, UBE2D3, S100A6, CD164, MED26, RPN1, LTAP1, RHEX, SRSF7, ARLN, ATF3, EEF1A1, RASSF2, ACTR3, ITM2C, MIF4GD, CHD2, SLC32A1, SUSD1, RBX1, GLRX, PMAIP1, HNRNPA1, STK17A, CIB2, P2RY14, RPL13A, CD47, CFL1, RPS11, LAP3, MEF2C, C6orf62, CYSLTR1, MT-CO2, RPL41, CD2AP, RPS7, ATP5MG, JUND, ARPC1B, FCHSD2, SSBP1, NUS1, ARGLU1, SH3KBP1, ST13, PHEX, SLC2A1, GADD45B, RGS1, BORCS7, CREB3L2, TBC1D9, MACROH2A1, GPBP1, JMY, TPM3, UBE2D2, STAT1, RPL9, ELF1, RPL11, ATP5ME, RPL27, CD22, ACADVL, N4BP2L1, RHOB, KLF4, HMGN2, SERF2, EIF5, RPL18, ODC1, SUB1, REPIN1, STK11IP, OPN3, RPL3, ETF1, HMCES, SWAP70, CDYL, RPL21, TYROBP, RPL12, LAMP5, COLGALT1, GADD45A, RPL34, SRGN, HINT1, PNN, TCL1A, SLC35A2, RPS6, RAC1, PLPP5, LILRB4, CD24, SERPINF1, RNASEH2B, DUSP2, PNRC1, JMJD1C, GABARAPL2, PLSCR1, UBXN4, NR4A3, SOD1, TAF1D, WSB1, EPHB1, SNRPE, BASP1, ARFGAP3, SCP2, SQSTM1, SFPQ, TSPYL2, LY9, TOR3A, ERP29, ATP2B1, CRELD2, NPM1, PRDM1, HNRNPA0, TMSB10, YPEL3, COX7C, IQGAP2, VIM, SKP1, MPEG1, SEL1L, BZW1, INSIG1, NOP53, RUNX3, DCK, MT-ND4, PTGDS, ACTR2, BRI3, YWHAB, DDOST, FOS, MTDH, USF2, THBD, ATP2A3, OGT, CERS6, PRMT9, ATP5MF, SFT2D1, S100A4, RNF130, ILF3, C1orf162, HLA-DPB1, EIF2S2, LYN, RPL28, HERPUD1, MAP4K4, MGST2, SUMO3, RRBP1, CD53, ARL6IP1, HLA-E, KCTD12, TMSB4X, VAMP8, RASSF5, NXF1, SCAF11, SRP14, RGS2, RPL10A, IRF8, EEF1B2, ID2, HLA-DRA, PICALM, GNA15, H2AZ1, SSR4, CTSS, UBE2J1, CD52, NCOA3, RPL8, UBE2K, ARPC3, SH2B3, EOLA1, ERLEC1, ANP32A, ADAM10, HDGF, USO1, FKBP2, MKNK2, REL, ABCE1, HEXIM1, TAOK3, MAP1A, MYL12A, SLC25A51, FAM53C, ERGIC3, LGMN, MYLIP, QKI, PRDM2, DAD1, RPS15A, SLFN11, RPL18A, NHSL2, SELL, TMED10, H2AZ2, RPL13, NPC2, ATP5MJ, TNFRSF1B, H2AX, NAP1L1, PLEK, TRAM1, NDUFB11, PTTG1IP, MYL12B, TOB1, MX1, CLK1, FYB1, HNRNPA3, RGS10, HSH2D, TM9SF3, MAN1A1, HLA-DQA1, CYBB, PTPRC, USP48, EIF3D, DYNLL1, TGFBI, CITED2, ZFP36L1, DBI, LTB, CHD4, RPS24, TENT5C, JUNB, HLA-B, AREG, SSR1, ARPC2, SP100, OS9, EIF1, TP53INP1, TUBB4B, HLA-DPA1, PABPC1, LSP1, CCNI, TNFSF9, UBB, PPP1R14B, RPL31, FKBP11, RPS4X, MT-CYB, PGD, SRSF3, DERL3, PDIA6, HNRNPU, STRAP, MRPL18, HLA-DRB1, NDUFB2, MCL1, RPS28, EIF4B, PLP2, CSNK2A1, MOB1A, CYCS, TRA2B, CAT, FCRL5, TRA2A, NDUFA1, GSTP1, RUBCN, SF3B1, NDUFB1, IRF1, RHEB, MBNL1, ARID4B, RNF5, SBDS, SRSF5, SNRNP25, SRSF11, SF1, RPS19, PPIA, LILRA4, CLIC1, RNF149, SLC25A5, PNPLA2, WDFY4, BIRC3, PTMA, IDS, MS4A6A, CD27, NR4A2, CD55, RPL7A, ADCY7, CD44, RNASE6, UCP2, SLAMF7, SF3B5, HNRNPC, SLC2A3, CFLAR, BST2, TXNIP, ARF4, BPTF, RPLP0, CNP, NDUFB5, PDIA3, TRAF4, SOD2, TMED2, CDK2AP2, CPNE5, CST3, ZC3HAV1, SEC62, ARF1, RPL32, DDX17, GNB1, SRRM1, RASGEF1B, CCDC186, BRD2, SYVN1, POLR1F, ATP5PF, SPTY2D1, CREM, ANKRD11, RUNX2, VEGFB, DNAJC1, EPC1, RPS18, MLEC, RAC2, ARRDC2, PLEKHA2, MAP2K3, TMBIM6, RALGPS2, CDKN2D, SLC15A4, ETV3, GZMB, PRRC2C, MSL2, BRD4, MIDN, SON, VOPP1, EIF3H, RPL10, PRPF38B, JAML, HLA-DMA, RPS23, CHMP4B, PRXL2A, HSP90AB1, RPS26, CALR, SOCS3, HNRNPH3, EIF3E, ATP5MC3, DHRS7, PPP1R15A, DRAP1, GLIPR1, RPL15, TPM2, MYDGF, LMAN1, EIF4G2, RBCK1, EGR1, SELPLG, PPP1R15B, COX6C, CD83, SRSF2, CTSZ, HSPA1B, ANP32B, ATP2A2, SRPRB, PLAUR, BTG1, RPL38, ARHGDIB, NUP62, DDX5, INPP4A, ETV6, C12orf75, ATP5F1A, ID1, SET, COMMD6, FAM177A1, KPNA2, SLC38A1, MATR3, ARL4C, ATP5PB, DDX21, PRDX4, RAB1A, IFI6, RPL35A, SND1, PPP2R5C, CPNE3, LGALS1, ZFP36L2, DAZAP2, SH3BP4, LRRFIP1, WIPF1, ZBTB10, MZB1, MCOLN2, GSK3A, APBB1IP, GPX1, PFKFB2, TEX2, CTSC, ABHD15, ATP1B3, IFI44L, SSR3, ETS1, USP36, MX2, HSPA5, CMTM6, AMD1, HLA-DMB, CD69, SCAMP5, SERTAD1, DDIT4, SCARB2, BUD23, SPATS2, NDUFS6, TRIM22, M6PR, SLC25A39, EIF4A2, ATP5PD, IFRD1, RPL7, CPEB4, MLF2, GSTO1, ARL6IP5, FNDC3B, SDF2L1, AP3S1, RGS11, MAP3K2, UBE2S, RPS9, PSME2, LDHB, PRR13, PFDN5, ZFAND5, MAP3K8, EIF4A3, ANXA2, TNF, SLA2, PFKFB3, CUTA, ERN1, BANK1, SSR2, HSPB1, TSC22D3, NDRG1, PIM2, POLR2A, LCP1, SPCS3, H2AC6, CANX, JOSD1, HLA-F, MYADM, FYTTD1, MSI2, RNF139, GDI2, YPEL5, CXCR4, ADAM28, HNRNPL, SMCHD1, RBM25, MT-ATP6, FAU, PMEPA1, SRP72, DDX51, RPL14, RACK1, TNFRSF17, PDIA4, AP1S2, WTAP, IKZF1, HDLBP, KDELR2, RPL24, ATG101, RNF7, MORF4L1, B4GALT1, AP3B1, MKKS, ALOX5AP, SEC63, NIBAN3, RPS3A, RPS25, LDHA, RPL35, AKAP13, CELF2, POU2F2, TPM4, OST4, PNP, ABCG1, CFAP20, MYL6, TACC1, APP, GORASP2, ACTG1, HMGB2, HYOU1, SH3BGRL3, MYH9, PNRC2, ROCK1, YWHAQ, PEA15, STMN1, DEDD2, BCL2L13, JCHAIN, TFRC, RAPGEF2, HIGD1A, CD4, RPSA, HNRNPM, HSPH1, SELENOS, ACTB, APRT, CDC42, RPL19, RASD1, PHYKPL, IRF7, SPINT2, RPL27A, CUX1, CKS2, SAMHD1, RPL22, MAN1A2, CD38, SETX, TAF7, RPS13, LSM5, KDM6B, LAMP2, RAB1B, OAZ1, COX5A, LEPROT, MSN, CTSB, NOP56, RTN4, GNL3, GPR183, RBM8A, RPL30, GRN, SERP1, COX17, LY96, FBRSL1, PSME1, BOD1L1, ARF6, TBCA, RAB11FIP1, LAMP1, ICAM1, HNRNPK, H3-3A, UBA52, USP15, RNF122, SEC61G, DNAJB6, DDX24, RPS27L, FCER1G, IER5, PCBP2, MARCKSL1, INPP5D, CDK5RAP3, SEC61B, RNASET2, CAPG, ACTN4, RPS2, TPP1, DSTN, RPL4, SERBP1, CCT4, POLR1D, RPLP1, STK4, SLC20A1, ADA2, ZFP36, SMAP2, MGAT5, NR4A1, CCNL1, FNBP1, NDUFB10, ATP6V1F, CCDC88A, MYCBP2, TRIB1, PPM1K, MT-CO1, SLC44A2, RHOA, TMEM123, GLO1, REEP5, CHCHD2, RPL29, MS4A1, RNF11, RPS14, MT-ND4L, RPS3, YY1, ANKRD28, TUBB, TAP1, PTP4A1, RBM39, PTCRA, IER3, CDKN1A, RPL36, BCAP31, PAX5, PDE7A, RPS6KA4, MANF, CD37, ZBTB18, HNRNPDL, THEMIS2, HSPA8, RANBP2, YWHAZ, RSL1D1, DPYSL2, MRFAP1, SPCS2, TUBA1B, TARBP1, ISCU, SLC3A2, TMED9, HMGN3, SMIM3, FTL, MEF2D, RAN, GAPT, TAGLN2, SLC25A3, DNASE1L3, RPS16, CKAP4, P4HB, CD63, IL3RA, ATP5F1E, WAC, TGFBR2, FCMR, CCDC50, EZR, B2M, ATF4, H3-3B, ATP1A1, FKBP1A, IRF2BP2, RABGAP1L, NSA2, STAT2, TCF4, IDH3A, SUMO2, UBC, PLAC8, SNRPB2, RPLP2, ZDHHC17, TMEM219, FNDC3A, TMEM50A, ARPC5, CCDC69, SAP18, TXNDC15, POLB, PLD4, BHLHE40, HCLS1, PPIB, PRDX5, GLG1, DIPK2A, NUFIP2, TBC1D9B, RGCC, CLEC4C, HNRNPA2B1, EGLN3, EID1, FOSB, NSMCE3, PFN1, RPN2, DDX3X, TM9SF2, MT-CO3, RPS27A, UFC1, RPL37A, RPL26, TOB2, PSAP, CHD3, HCST, MAPKAPK3, YBX1, PRKCB, POU2AF1, CSF2RB, SPIB, FTH1, PIM1, RAB4B, SOX4, UGCG, KPNB1, CRTAP, HSP90B1, TXN, HSPA1A, CDH1, RBMX, TPT1, KLF6, BTF3, KMT2E, CSRNP1, HIGD2A, RPL36AL, MMADHC, SDC1, RPL5, JTB, RTN3, TXNDC11, OGA, DNAJA1, NACA, COX7A2, SRSF6, RPS21, FOSL2, RPL6, RSRC2, NUCB2, NOP58, CALM2, GNAS, TSPAN13, FUS, NASP, AHI1, LBH, SKIL, HNRNPH1, DDX18, RCSD1, RBM38, EEF2, PAG1, MAPKAPK2, NR3C1, CHMP5, SEC14L1, PARK7, CTDNEP1, RPL23, RBBP6, UQCRB, ALG2, CD48, TNFSF13B, MDFIC, UAP1, GM2A, BAZ1A, MT-ND1, TMEM59, PTBP1, TCP1, APEX1, GLUL, RPS12, MT-ATP8, TUBA1A, PARP14, ENY2, SLC7A5, ATP6V0B, RPS15, RPS27, SPCS1, METAP2, SEC11C, DUSP5, CBX4, LAPTM5, SURF4, UQCRQ, CYRIB, HLA-A, RSRP1, ATF7IP, SMC6, MAPRE1, MTCH1, COX7A2L, PSMB3, PTPRE, RPS8, CLPTM1L, ALYREF, TNFRSF21, SKAP2, HSP90AA1, IQGAP1, KDELR1, RIOK1, SEC11A, RPS17, DNAJB9, OCIAD1, LAPTM4A, ENSA, COXFA4, RESF1, CD36, PLIN3, RBM3, HMGN1, PPP4R3A, SARAF, STK17B, IRF4, RPS20, CHMP1B, CD99, TMA7, NFATC2IP, COX6B1, SMIM14, CD74, NDEL1, NUCLEOLIN, ATP6AP2, NUCB1, CYSTM1
